Paper: PMC11004487
Gene lists read by software from the paper's tables and supplementary files (Rummagene). Names were converted to human gene symbols, whatever the organism studied; row order is not kept.

Column: fphar-15-1354806.nxml-TABLE_1-miRNATargeted_genes
Genes (12): ALKBH5, APEX1, ATG7, BRD4, CAPRIN1, DUSP16, EZH2, FOXI1, HECTD1, NLRP3, PHLPP2, TCEAL1
